Gene lists read by software from the paper's tables and supplementary files (Rummagene). Names were converted to human gene symbols, whatever the organism studied; row order is not kept.

Genes (17): ADAMTS1 FOXO1 HMOX1 IL10RA KLF9 MMP2 NFE2L2 NFKB1 PLIN2 PPARGC1A PTGS2 RELB RGS2 SIRT1 SOD2 TSPAN32 TXNIP
Column: v1.xml-TABLE_1-Gene

Genes (15): FOXO1 HDAC9 HIF1A HMOX1 IL10RA IL6ST KLF9 NFKB1 PLIN2 PPARG PPARGC1A RELB RGS2 SIRT1 TXNIP
Column: v1.xml-TABLE_2-Interactor_Gene

Paper: PMC13593874
